Paper: PMC10802395 (part 2 of 4)
Source: Rummagene, which extracts columns of genes from supplementary tables. Genes are given as human symbols even where the study used another organism, and not in the table's order.

Column: media-3.xlsx-Ph_original-Human_homolog
Genes (1422): ATP5IF1, PPP1R2B, SIN3A, NUP155, PNPLA6, AGAP3, LIMCH1, MAPRE3, NAV3, DBNL, SMARCC1, CYP20A1, RGS5, OSBPL8, KCNQ2, PRKD2, ATP6V0A2, CASKIN2, SNX15, ALG13, UNC80, CTNND1, PTPRN2, MLC1, EFHD1, KCNB2, MTSS2, ADGRB1, MON2, SDCBP2, ALYREF, CEP43, AGL, RGS12, PRKCD, GNG7, MAPT, APC, GATAD2B, SLC8A3, BABAM2, RPLP1, PPFIA4, GPS1, CADPS, NGLY1, PRKAB2, SERBP1, CLIP2, HNRNPLL, RPS3, NCOR2, RABEP1, SASH1, TSPY3, CHD4, CHRM4, CTNND2, ATXN1, BCAR1, PLXNA4, FEZ1, PTPN12, PCF11, KSR2, PSPC1, SFXN3, NRCAM, RTN4, BEGAIN, SV2A, MYO16, SRSF5, DACT2, TAB3, TBKBP1, MAP1B, CHL1, GPSM2, PRUNE2, EEF1D, CALR3, BCKDHA, TMSB10, PDZD8, AHNAK2, UNC79, SRSF3, USP5, PDE4A, PSD, SLC1A2, RELCH, IGF2R, PCM1, PHF24, SLC4A7, MARK3, NDRG3, MTSS1, VPS53, PCDH7, CLASP1, MAP4K3, BMPR2, DGKB, GPALPP1, ENO2, MOGS, CYFIP2, CHAT, MYT1L, ETFA, CACNA1A, PALM2AKAP2, WDR44, RNPS1, VEPH1, MCRS1, PRP4K, SMCR8, YWHAG, EIF2S2, STXBP1, KCNA2, ALDH5A1, PPP1R9A, PHKA2, EIF4G2, SPIRE1, SUGT1, UNC13C, CDV3, SLC22A23, GABRD, REPS1, OCM, CRACDL, RAD21, SEC31B, ABL2, PLCH2, RPL17, PTMA, LUC7L, TOMM70, CDKL5, GRIN2A, DVL1, SRGAP2, GRID2IP, TPPP, TJP1, G3BP2, MYO9A, GYS2, SRPK1, NCOA7, NPEPPS, PACSIN1, MAGI2, EPN1, ZNF618, PSMF1, PEAK1, SYN2, CAMK2A, RALGAPA2, TTC14, PIP5K1A, FAM53C, EMSY, JMY, PCLO, KDM2B, TNFAIP3, TPR, ADD3, MAP4K4, MAP3K7, ZNF638, DNM1L, EIF4H, AGTPBP1, KCNJ15, EAF1, TPD52L3, VIM, SAMD1, TMX1, HDAC10, NCOA2, ARHGAP20, SYAP1, TNNT3, CDR2L, RBM17, PAG1, MDH1, KCNC2, TOM1L2, PSMG1, PPFIA1, KHDRBS1, NUDT21, CD82, EPS15, PPFIA2, ARFIP2, EXOC4, SLC2A1, EFR3B, DYNC1H1, PKN1, NCBP1, MAP7, ADD1, CDH6, SFPQ, LARP6, LRSAM1, GSK3B, DOCK6, MAP2K4, IQSEC2, ABI1, AHCYL1, PLEKHG1, DOCK10, LGALSL, STRIP1, TCP11L1, BLTP1, GLRB, GAD1, JUP, DAB2IP, SYNGR3, MFAP1, DIDO1, MYH9, NNT, FRMD4A, CRYBG1, RRAS2, GUCY2F, TSC2, NEFL, NEXN, CABLES1, AHSG, PHYHIPL, ABLIM1, KRI1, SLC1A5, G6PD, ARK2N, ARHGAP35, CDK12, PPIF, ZMYM3, KMT2D, FARP1, ATP5F1B, SLC16A7, GABRA6, SAP130, EPS15L1, PRKCA, SEPTIN6, PPIG, PARD3, KLC4, GPRIN3, GIGYF1, PEX5L, HADHA, SOS1, SYNJ1, MVB12B, CHD3, HNRNPH3, PGM1, FMN2, PKP1, KIAA1191, DBN1, KCNQ3, DMXL2, PLPP3, CACNG4, ATRX, MAP7D1, SRRT, LPIN2, FLNC, TBC1D9, EIF4B, SH3RF3, STAC2, NAV1, PAK3, PHF11, MYO5A, CRHR1, PELP1, IRAG2, SYT1, MED1, RBBP6, PTAR1, CALD1, MAP6, SRSF11, SNX2, DEK, C2CD5, PRKACG, STX12, CCDC120, SPIRE2, EIF5, RPH3A, SETBP1, SPTAN1, PCIF1, NF1, TTC28, ZHX3, SLC39A10, RALGAPA1, GLRX3, CYLD, OGA, GABBR2, PSD2, PNN, SPAG9, FGF13, TOP2B, LEO1, GNB1, PRKG2, FAM193A, BRD8, CSNK1D, HSP90AB1, PARN, SLC12A4, PDLIM4, ELFN1, NUCLEOLIN, CACNA1E, ENAH, ARID4A, LRCH1, MACF1, ATP1B3, ILF3, STARD13, ARFGAP1, CKMT1B, PSMC4, WDR11, ANKLE2, XPR1, GOLGA4, TRIP12, IRS1, VAPB, DCX, PTPRA, GAD2, ATL1, CRMP1, XKR5, DPYSL3, FNTA, TMEM74B, TMCC2, NEU3, PI4KA, TBCEL, TRIM3, AGAP2, CD2BP2, CHKB, EPB41L3, KCTD16, AFAP1L2, AGAP6, IL1RAPL1, LUC7L3, DCTN1, MYH10, ACAT2, PLXNA1, CAD, KAZN, HSPD1, HCFC1, FRMPD1, ZFYVE19, ADD2, SNW1, DYNC1LI1, ARFGEF1, RNF34, UBA52, HECW2, PITPNM3, AGFG1, COPS5, EXOC2, PURG, STK24, SLTM, BCLAF3, FAM114A1, HDAC5, SETD1B, KIF5C, NEFH, TSSC4, KDM3B, TUSC2, NEO1, HUWE1, ZFHX4, AFTPH, DBNDD1, PLCB1, NAPB, KCND1, TTN, ARPC1A, MAP4, SNX1, AMPD2, MYO18A, TNIK, SSH3, GFAP, EXOC8, GNB5, BCR, AKAP12, C1orf198, DST, XRN2, LARP7, MYNN, TTC31, SLC38A3, FMNL2, ELOVL4, USP8, MAP6D1, CDK14, DIP2C, CACNB1, FIP1L1, CEP170B, NFIB, PTK2, C9orf78, CANX, OSBPL11, ZC3H4, TAOK1, KAT6A, RBM6, PAPOLG, PTBP2, CCDC6, AKAP7, SHISA7, KIF2A, NUCKS1, TRIM2, UBA1, RAPGEF1, EOMES, SANBR, RAB3IP, TAF3, NBEA, RTN1, PSMB6, CRACD, RAP1GAP, MTDH, CSPG5, STMN2, SHANK2, CNNM3, HMGB1, SCN8A, AKAP13, MAPK8IP3, TOM1, ELAVL4, MTFR1L, MAP2, RBMXL2, RGS3, UHRF2, LRRC4, HCN2, CAMK2B, TACC1, CAMSAP2, SECISBP2, TMX3, RBM14-RBM4, DGKZ, LMTK1, TTLL7, MAST1, KRT32, TJP2, SLMAP, ARID1A, ANKIB1, SLC6A17, CKAP5, INF2, MAP3K9, PABPC1, PGBD5, MICAL3, TSC1, SEPTIN2, NDEL1, CALB2, PALM, SLC20A2, LUZP1, INPP4A, ASPSCR1, PLEC, PCDHA1, NAP1L1, DNM3, KIAA0232, EIF3A, CAVIN1, NECAB2, SBF2, LARP4B, COBLL1, ERC1, SBF1, TMEM175, STX1B, MIF, WDR20, RAPH1, TBC1D3E, CAP1, PAK4, PTPRN, PLEKHA7, WASHC2A, C2CD2, RELL2, SYT6, NCAM1, ZNF462, RCC2, HP1BP3, SH3KBP1, FKBP1B, NSFL1C, RPAP2, GPR180, ARHGAP5, SPTBN1, MTPN, PGAM2, STAC, CARHSP1, CLIP1, CACNA1G, ILDR2, IFT74, SGIP1, ZC2HC1A, BRSK2, SUPT5H, HSPA12A, ARHGEF7, KCNB1, EPRS1, CDHR5, SLC8A1, NUP98, ADCY6, TBC1D5, MAP7D3, ANKRD13A, TMEM163, PRKD1, SYT9, ZNF800, PLPPR4, FAM114A2, EEF1A1, CACNB4, ZNF362, DYSF, PPP1CC, EIF4G3, EPHB2, ATP8A1, LPIN1, PATL1, LURAP1, ARHGAP1, ARFGEF2, CAMKK2, NACAD, TRIO, AKT2, ZMYND8, C2CD2L, CAPN15, QSER1, PFKP, PPIP5K1, YLPM1, ARHGEF25, JPT1, KIAA1549L, RPS6KA1, FAM171A1, TLK1, INSYN2A, GPI, PRR12, PPP1R9B, MARK4, MGRN1, BORCS6, UQCRC1, MARCKS, CNTNAP1, ARVCF, IQSEC1, CAMKK1, DYNC1I2, OTUD4, ITSN1, GIGYF2, SH3BP4, PLCL2, JAG1, VDAC3, NCOA5, GDI1, STAU2, NDUFS1, SYNM, ZNF318, RBM15B, ZEB2, KCTD12, JAKMIP2, AK5, ENO1, SLK, FRY, SRSF4, PAK2, EPB41, IQSEC3, RPL23A, BAIAP3, CAMSAP1, SLC25A6, NDRG4, AGFG2, CCDC177, FAM13B, IRS2, CBARP, SMTN, DTNB, FNBP4, JPH1, CCDC88A, CASK, PLCH1, FOXK2, ARHGAP44, TENM1, CASKIN1, DNAJC6, FCHO2, ENSA, CNR1, ZBTB11, VCPIP1, RFX7, UFD1, NHERF1, NPR2, NECTIN1, PPP1R3D, CTTN, PDHA1, AKAP8L, ANP32E, TRARG1, ALS2, SLC9A6, LSG1, DDA1, NDUFA2, RPTOR, VPS13C, VPS51, H3-3A, CBX3, DAPK1, CAPZA2, CTR9, CARMIL2, SUCLA2, ZDHHC5, TTBK2, CHCHD3, CPEB4, MAP7D2, SEC62, ANO2, PDE3A, BIVM-ERCC5, RIMS3, KANK4, GPHN, SETD3, SH3GLB2, ANKRD34C, SPTBN4, SLC7A14, GPRC5B, SPEN, TRIM36, APLP1, HYCC2, LRFN3, FAM217B, CDK18, NKAPL, ASAP1, RGS7BP, SAFB2, SHC3, PCNP, SACK1H, ATCAY, PCDH9, SSH2, NAP1L4, FGD4, BNIP3L, H1-0, MAPK1, LOC102724560, REPS2, EPB41L2, PRKAR2A, CNKSR2, PRR36, SNAP91, DLGAP2, L1CAM, TBC1D8B, YJEFN3, SEC16A, DNAJC5, SNX14, IWS1, KIAA1217, CCNYL1, FLOT2, MYOM2, ISCU, RPA1, GLCCI1, TAF15, ABCF3, HADHB, XRCC5, HSPBAP1, HTT, PRKCQ, RALGPS2, FAM131A, CHRM2, CLU, MAP2K1, ADGRL1, SCRIB, CLTC, NFIX, PRKAB1, TH, RPLP0, NPTN, DGKK, PPP1R1A, RIMBP2, GJC2, TLN2, DSP, CMTM7, HSPA4, ARHGAP23, PLCB4, MLF2, PHKB, CDK11A, DHX8, EIF4EBP2, DCLK2, ARHGAP32, MRTFB, DLG1, PPP1R12C, USP10, ZNF704, SLC6A15, DIXDC1, SLC17A8, PUM2, MCM2, MAVS, ATG13, SOX6, LRFN2, TECPR1, BAG3, RAB3D, PSMD11, RPS17, PURB, RPRD1A, BRD3, VDAC2, GAPDHS, PDLIM2, CACNG2, PI4KB, ATP5F1C, STT3B, RAP1GDS1, RSBN1L, HBS1L, SLC24A2, IGSF9B, GRIA2, EDC4, AP3D1, TRA2B, CDK17, PPP1R7, SF3B1, LYSMD2, DLGAP4, SH3PXD2A, AAK1, VSNL1, UBA2, PPP1R14C, CA14, CTIF, AKT1S1, MAST4, SORBS1, GRK3, MORC2, TP53BP1, TTC7B, EHBP1, RPRD2, VAT1, HMGA1, TNS2, NEDD4L, EHD3, VCL, SIK3, ZBTB18, NR3C1, KLC1, PUM1, SORBS2, HNRNPA3, RASGRF1, SLC25A46, EPN2, AP3B1, CAMSAP3, KIFAP3, ATF2, ZFHX3, CPLX1, HMGB2, BCAS1, GRM5, FNBP1, SLC12A2, RPRD1B, NEFM, PGRMC2, RICTOR, PKM, EML2, CALM1, ASTL, ANKRD10, AKAP10, ATG2B, HEPACAM, KIAA0930, MPZ, CCDC9, RPS27A, SSH1, GPRIN1, GRIPAP1, VIRMA, ESCO1, CDC42BPA, GJA1, WDFY3, MAP1S, PLEKHO1, PEPD, HEATR5B, NLGN3, EEIG2, SOX5, RGS6, GRIN2C, CHORDC1, HCN4, TFIP11, PEA15, GPM6B, STXBP4, RYR3, CLASP2, TPI1, SLC12A5, ROBO2, SRP72, MTMR9, CSTF3, CXADR, TUBA1C, TBC1D4, KIF1A, DMTN, CDS2, PARG, BUD13, DPYSL4, SRCIN1, ANK1, MTCL1, HDAC4, RPS2, PEDS1-UBE2V1, PCDH1, PRKAA1, CDK5R1, RYR2, MSH4, PRKAA2, H2BC8, PITPNM2, CAVIN3, GPR153, TRAPPC8, CCNL1, DOCK3, OSBP2, TPRN, TRRAP, ZNF512B, IRF2BP2, HSPB1, APBA1, ELF2, ZZZ3, VAMP1, PAK5, JUN, ADAM22, EIF5B, PDCD5, MAP1A, ADRA2A, CCDC28B, FGD1, PIP4P2, STIM1, RALGAPB, R3HDM2, FABP7, LTF, PSMD8, NIPBL, GDAP1, PPP2R5E, MARK2, PPM1H, PHRF1, GOLGB1, SRSF6, LBH, PNISR, SLC4A10, KIAA1549, FRMD4B, ITGB2, SYT12, SNCB, CCNY, XKR7, MAPK10, GPM6A, RIMS1, SNAP25, NRBP2, BCAS3, SRGAP3, HCN1, SLC6A11, FAM171A2, PFKL, DPYSL5, CCDC136, GGT7, YWHAB, SYNRG, DPYSL2, GRM1, ILF2, SH3BP5, SH2B2, CLINT1, SPCS1, PPM1E, TNS1, CLMP, SPART, DENND5A, SYNE1, HK1, EPS8, CIRBP, ZC3H18, FAM120A, CLCC1, MRPL24, TSC22D3, ANK3, IGF2BP2, SLC35G4, PDE4D, RAI1, TACC2, KIAA1143, ARHGAP21, ABLIM2, MIEF1, RASGRF2, CPNE4, MADD, ANKS1B, NCAPH, FAT4, EPPK1, SRSF9, CPT1B, GRID2, SYT2, WDR37, PLEKHA5, CARMIL1, NOS1, ATP2B2, CTNNBIP1, EIF3J, ADCY2, RBM25, DLGAP3, SIPA1L1, NES, GARNL3, SPEG, INPP5J, HNRNPM, PURA, RSF1, PLXNA3, DNM1, SYP, PIP5K1C, DCP1B, CCSAP, TANC2, SRC, HDAC8, SYN3, KMT2C, SUMO1, NDRG1, PRKAR1A, UNK, VPS13D, PCDH17, MARCKSL1, FAM219A, EIF4ENIF1, SCAMP1, ZRANB2, PRICKLE2, AFDN, WDR47, EML1, ATP2B3, INA, INPP5F, SRSF2, SETSIP, VAC14, BCL9, MAPRE2, SEC22B, MEX3A, DLG3, DNAJC11, PRRT4, PTPRU, BCL2, BAZ2A, KIAA0513, CHGB, DNAJC5G, CCT2, GABRB2, PPP2R5C, ARHGAP45, OXR1, SCAF4, OTOF, BIN1, GPSM1, WNK1, MYL6, ATXN2, JPH3, SEPTIN7, ATP1A1, FXYD1, HIP1R, RFTN1, GJD2, RBM39, DOCK7, DLGAP1, KIRREL1, VGF, CROCC2, ARFGAP2, PCDHB2, ANKS1A, ARHGAP39, EPN3, ZFYVE27, RABGEF1, WWP2, RAPGEF2, SLC44A2, TNK2, CIT, PHACTR1, RAB11FIP2, GSTA1, BRAF, RPS6KC1, PABIR2, CCDC92, PPP6R3, SUCLG1, FHIP2A, ADGRB3, LMO7, PRRC2C, NPM1, GTF2F1, ITPR1, CACNA1B, CKB, HNRNPK, C11orf58, PA2G4, KBTBD11, LINGO1, ATP2B1, SIPA1L2, PPP3CC, CSNK1G2, UBR4, CTNNB1, AP3B2, FAM117B, WIZ, FUBP1, CHRNB3, SCN7A, RAB11FIP5, PTGES3, ATP2B4, TACR1, RALBP1, SLC12A7, USP24, KNG1, APOA1, PDS5B, THRAP3, VDAC1, LRFN5, ERC2, MTCL3, TECPR2, DOCK4, CC2D1A, MPP2, POLR2A, UBAP1, NEK4, MTUS2, CAMK2D, LMNB2, CEP170, CACNA1H, RGS7, NAA11, WIPF3, ZFYVE16, WDR81, AMER1, SRRM3, SCG2, RAB10, SPHKAP, XNDC1N, NYAP2, ANKRD34A, SDHA, PRKCE, NME2, PREX1, TBC1D2B, CASC3, DOP1B, PCDH11Y, PDCD4, YBX1, ACLY, DHRS11, RGS9BP, LASP1, KIF1B, RIMS2, NCBP3, MPHOSPH8, LRRC7, DNAJA2, TRAPPC10, FMN1, ANK2, DLG2, EIF3G, MAP2K2, BCL11A, ZC3H13, SLC9A1, ZYX, SGSM1, GRID1, LMNB1, WNK3, PKP4, NHSL2, NRBP1, MYCBP2, PROX1, CIC, KCND3, MFF, AVEN, PLXDC2, GUCY1B1, SCAF8, GLUL, GAPVD1, SLC24A4, HBG1, SLC25A12, MINK1, S100B, ELAVL1, SRRM1, TOPORS, PPP1R3E, CDC42EP4, TRAK1, TALDO1, CNP, GNAO1, PHIP, TPRA1, H1-1, PDE8A, PAM, BSN, ARFGEF3, PPP2R5A, MAST2, FSD1, CAV1, MCF2L2, AMPH, BAZ2B, AP2A2, HECTD1, METTL14, CD44, LARP1, DUT, SYTL5, CADM1, GLS, KCNMA1, SH3GL2, MBP, EPB41L1, CAMKV, ELFN2, STAMBP, RAD23B, APPL1, VPS50, BRD4, GPR158, ADGRL3, BAIAP2, TPH2, ARHGAP22, MACROH2A1, STK39, EIF4G1, NRAS, COPA, ANKRD63, SLC17A6, WBP2, EVL, TTBK1, DMXL1, YWHAE, STXBP5, PLPPR3, NELFE, ATP6V1F, PGRMC1, RBM15, PRDM2, TMCC1, KIF21B, UNC13A, ABI2, RABL6, IGF2BP3, HSP90AA1, HNRNPUL1, PCYT1A, DDX3X, NLGN2, HIVEP2, ZNF292, SLC4A4, RGPD2, NRIP2, PHACTR3, ARHGEF6, MAP3K4, PRKCB, RAB3GAP2, AP2M1, PSMA5, GGA3, SYN1, SETD2, SON, ARHGAP12, NCKIPSD, LRRFIP2, PACS2, BAZ1B, FRMPD3, PDE4B, RABGAP1L, DAGLB

Column: media-3.xlsx-Ph_original-Human_Gene_sysmbol
Genes (1420): DPYSL3, ARHGAP5, MTMR9, DOCK10, PAK5, NCOA2, GLS, XRCC5, HNRNPLL, MLC1, MARK4, EIF2S2, WWP2, SLC24A2, HIP1R, POLR2A, SH3KBP1, MAP2, ABLIM1, CARMIL1, DVL1, EPHB2, ARHGAP22, G3BP2, DAB2IP, MAP2K4, PNISR, RELCH, CHL1, CHRM2, PHRF1, PRKACG, SETD2, EML2, CD2BP2, NAV1, SRSF11, TNK2, CYP20A1, CSPG5, GPRIN1, CAMK2D, ILF3, RPL23A, BAZ2B, CLU, GJC2, DGKK, ARFGEF2, PAPOLG, CANX, PKP1, KIRREL1, TTC31, AGAP3, UNC13C, SUCLA2, CTIF, EAF1, RBM39, MCM2, MYOM2, GAD1, BRD4, PHF24, ZC3H18, CXADR, CAMKK1, ARHGAP39, RABGEF1, GABRD, MPZ, ASTL, AP2A2, ATP2B2, MACF1, MAP7, CDS2, TCP11L1, TBC1D4, RBM6, SECISBP2, EIF3J, SYT6, PLEKHG1, ATP2B1, PATL1, TBC1D5, FMN2, FUBP1, TACR1, TNIK, PFKL, DHRS11, NEXN, CDK5R1, MCRS1, TALDO1, SLC24A4, PHACTR3, MSH4, UBA2, CPEB4, RSBN1L, NECTIN1, HADHA, CMTM7, RASGRF2, MAPRE2, PSMF1, PPP1R1A, PA2G4, CTNNB1, ANKRD34A, DACT2, APC, TLN2, FNTA, AKAP12, RPRD2, MPHOSPH8, CAP1, G6PD, ARHGAP35, FXYD1, SCRIB, PACS2, ADGRL3, NBEA, TNS1, DOCK3, NCAM1, S100B, RAPGEF2, PURA, HK1, PLCB4, WNK3, ARHGEF7, CCNL1, EPPK1, TOM1, AKT2, STK24, PDCD5, EPB41, H3-3A, STIM1, ZEB2, CSNK1D, SMTN, HUWE1, RIMBP2, VPS13D, KLC4, CAMKK2, ENSA, STX1B, WDR20, CCDC120, ZFYVE19, USP8, AFDN, TBC1D9, MAPRE3, CHRM4, PRR36, AHSG, USP5, PTPRA, RGS7BP, BRSK2, TOMM70, VDAC2, SAMD1, PEPD, XKR7, UBA52, DDX3X, AK5, TRIO, CARHSP1, PI4KA, HSPA12A, TUBA1C, SRRM1, CROCC2, DGKB, GOLGA4, PDE4D, TRA2B, SPTAN1, GRID1, ZC3H13, PHIP, RBBP6, PAK2, TENM1, ZFYVE27, CHAT, AKAP8L, INPP4A, FNBP4, ZDHHC5, TMX1, VEPH1, GABBR2, PHYHIPL, HMGA1, DBNL, MACROH2A1, GPR158, MAP2K1, RAPH1, TPRA1, EOMES, ZC3H4, LARP7, SEC62, MAST4, CRACDL, CARMIL2, ITSN1, PALM, SDHA, WDR47, VDAC1, PLCH1, FAM131A, STMN2, NPEPPS, CC2D1A, RPAP2, GOLGB1, ANKS1A, PTPRN2, ATL1, MAP1A, MON2, UNC79, CEP43, MAP3K4, PCDHA1, TBC1D2B, CNR1, OTUD4, CPLX1, SLC17A6, ANKS1B, ZBTB11, PHACTR1, GNG7, TSC2, PRKAR2A, AKAP10, RTN4, PTPRU, SLTM, YLPM1, AGFG2, RICTOR, MIEF1, SH3GL2, ZFHX3, OSBPL11, SRSF4, CCDC92, STRIP1, ACAT2, RPS6KA1, MAPT, ATG2B, KIF21B, RAB11FIP2, ADGRB1, CLCC1, KIAA0930, TTC28, LURAP1, PSMA5, CDC42BPA, PPP1R12C, ARHGAP23, BNIP3L, MOGS, HSP90AA1, BAIAP3, ATP5F1B, DOP1B, HSPD1, PSMC4, NAPB, SGSM1, NES, RGS7, SYNE1, IRS2, KDM2B, CHGB, BAZ1B, MTUS2, AGFG1, RAB3GAP2, SNAP25, VCPIP1, CACNB1, MINK1, GPRIN3, SRCIN1, SASH1, ZBTB18, UBR4, FARP1, NCAPH, FIP1L1, SLC6A15, HSPBAP1, HECTD1, HNRNPK, HDAC10, BSN, SYNM, INSYN2A, DNM1L, XRN2, RBM25, NELFE, ITPR1, ZNF800, SON, RPLP1, OGA, ILF2, TSPY3, KRT32, TH, BTBD8, MICAL3, MAP3K9, FAM219A, SLC25A46, EHBP1, KDM3B, CAPZA2, RPS2, MDH1, CLIP2, STT3B, ZNF292, DMXL1, CDK14, LMO7, RABL6, PPFIA4, NFIX, JUP, GRK3, DAPK1, CEP170, TPRN, CBARP, FLNC, IWS1, SLC6A17, NDUFA2, PPFIA2, ELOVL4, RAB3IP, SLC12A2, MYO16, UHRF2, FAM120A, RPS17, YWHAB, VIM, RELL2, UBA1, NLGN3, UBAP1, TOM1L2, LARP4B, CAVIN1, PPP1CC, MYCBP2, HCN1, ZNF512B, EIF5B, TJP1, DHX8, DYNC1I2, ARPC1A, SLC16A7, CKB, SLC44A2, RAB10, TRIM36, FRY, RGS12, LRSAM1, FLOT2, AHNAK2, CCDC88A, TECPR2, GJD2, SLC20A2, SIN3A, BAIAP2, DLG2, PIP5K1C, CRACD, RBM15B, GSTA1, CLASP1, ABI1, EML1, MYO9A, ABCF3, MCF2L2, GAD2, SIK3, L1CAM, PPIP5K1, NPM1, HNRNPUL1, GLRB, DYNC1LI1, IGF2R, IFT74, MIF, ARFIP2, CDV3, RAD23B, LIMCH1, PPP1R2B, ATCAY, PSMD8, CHKB, XPR1, PABIR2, KCTD16, ZFHX4, ARFGAP1, CCDC6, SLC4A7, EIF4EBP2, PRKD1, ADGRL1, GDAP1, PURG, DCTN1, HMGB2, SLC12A7, WDR11, UNC13A, NDUFS1, HECW2, ADGRB3, SETD1B, SCG2, GRM1, CRMP1, FAM193A, KMT2D, MAP6, EFHD1, GPR153, CAMK2A, PCDH9, ELFN1, INPP5J, PGBD5, HMGB1, NUDT21, KIF1B, SORBS2, FCHO2, EPB41L2, JPH1, SLC22A23, CHD4, STX12, SRRT, GSK3B, SLC35G4, PSD2, WNK1, CACNA1E, CACNA1H, HDAC4, NKAPL, DAGLB, PRDM2, SPAG9, MAP3K7, CASKIN2, DLG1, ARFGEF3, CAMK2B, RPS27A, CASK, NEFM, GRM5, VAMP1, DNAJA2, TNFAIP3, JMY, NCOR2, HSP90AB1, RAPGEF1, PCF11, FNBP1, IGSF9B, ABL2, ILDR2, SHANK2, PLPPR4, SCAMP1, CAVIN3, GUCY1B1, PPIG, NUCKS1, SYN2, PRKCD, NHSL2, PRKCB, FRMPD3, RNF34, KCNA2, TPPP, REPS2, IRF2BP2, DCP1B, C9orf78, NACAD, ZNF318, DPYSL2, AMPD2, PCYT1A, NCKIPSD, ALG13, BORCS6, BRD8, HDAC5, PTGES3, BIVM-ERCC5, PRR12, CALB2, BCR, EHD3, STARD13, SLC2A1, C1orf198, TRIM3, BIN1, FAM53C, AAK1, ADCY2, DLGAP2, KAT6A, GPSM1, SRSF6, PRKCQ, KCNB1, SRSF5, PLXNA4, DEK, CBX3, AGL, CAV1, ATRX, CALD1, AP3B1, SLC39A10, KCTD12, GRIPAP1, BABAM2, ARHGAP1, PRKD2, NPTN, ARHGAP44, DOCK7, WDFY3, PDLIM2, MTDH, GNB1, MAPK8IP3, AKT1S1, CNKSR2, MAST2, EPN1, SFXN3, USP10, KIFAP3, TLK1, NRBP1, RALGAPA2, MAP7D1, WDR37, GRIA2, AGAP6, CNNM3, NDRG3, ZRANB2, DGKZ, PEA15, CADPS, SH3RF3, SOX5, CEP170B, NRAS, ELAVL1, DUT, CACNA1G, FRMPD1, TRAPPC8, CACNA1B, SCN7A, PPP2R5C, KIF5C, CDC42EP4, YJEFN3, AGAP2, TJP2, ATP1A1, SRGAP3, MADD, EIF4G1, SIPA1L2, SRSF2, CCDC9, ADD1, AP2M1, PABPC1, MARK3, PPP1R9A, PEX5L, ARHGAP21, HCN2, NME2, ANKIB1, ARHGEF25, SBF1, CTNND2, MAP6D1, ZNF618, CNTNAP1, SOS1, HEATR5B, ATP6V1F, YWHAE, NECAB2, COBLL1, ATF2, PRICKLE2, SH3BP5, DLG3, PGRMC1, VPS50, PARD3, GPM6B, AP3D1, EPB41L1, DMXL2, EXOC2, SLK, SLC9A1, EIF3A, HNRNPM, CTTN, SYT12, CCSAP, DDA1, NDEL1, DOCK6, MYO5A, TAB3, TMX3, MAP4, PPM1E, AKAP13, RNPS1, PSMG1, IGF2BP2, DBNDD1, CAMKV, LPIN2, SERBP1, CIC, RABEP1, KNG1, ARHGAP12, IQSEC2, HADHB, CDR2L, TSSC4, FRMD4A, KCNJ15, RALGAPB, DYSF, ZC2HC1A, LASP1, SYNGR3, SSH1, ADD2, OXR1, CCDC28B, TPI1, NSFL1C, KMT2C, MATR3, GPSM2, EEF1D, SEPTIN6, NYAP2, CABLES1, ARID4A, SRSF9, KSR2, EPS8, SH3GLB2, H1-1, CADM1, NEK4, MFF, GYS2, GABRB2, GUCY2F, CDK12, PLPP3, FAM13B, CCNY, SEC31B, SLC4A4, SOX6, NHERF1, TNS2, RBM17, PNN, SNX15, EFR3B, PKN1, PGRMC2, RPH3A, SYTL5, FAM171A2, BEGAIN, LBH, KCNC2, TTLL7, GPALPP1, PLEKHA7, PRKAA2, C11orf58, SLMAP, SUPT5H, TSC22D3, FGD4, LRRC4, SCN8A, JAKMIP2, PRRT4, DPYSL4, ELFN2, STAC, CAMSAP2, MED1, CDHR5, APBA1, TRRAP, PPP2R5E, AFTPH, GFAP, ADCY6, CLASP2, PCDH1, PDE8A, ASAP1, EPN2, CTNND1, SLC1A2, ZMYM3, DIXDC1, DCX, SPTBN1, TRAK1, NAA11, RALGPS2, KIAA0232, MORC2, SYN1, CLIP1, CDK11A, RPRD1A, LRRFIP2, SYNRG, PLEKHA5, KCNMA1, PTPN12, PPP1R3D, NGLY1, EIF4H, ARK2N, MAP7D3, ARFGAP2, DSP, TP53BP1, CD44, HSPB1, CDH6, ALDH5A1, MPP2, CCDC136, TBC1D8B, KCNQ3, TSC1, ANKLE2, ZFYVE16, DLGAP4, SNX14, SPTBN4, PRUNE2, ANP32E, FABP7, MAP4K4, NRIP2, BLTP1, MTCL1, VPS51, ATXN1, RCC2, PAK3, ANO2, FKBP1B, CYFIP2, PDCD4, CACNG2, JPH3, GPRC5B, NF1, CAD, ESCO1, MARCKSL1, BCKDHA, VPS13C, VAT1, STK39, PREX1, SYNJ1, LMTK1, EMSY, GPI, STXBP4, PPP1R7, TMCC2, VAPB, PRKAR1A, SIPA1L1, PGAM2, ROBO2, TRIP12, GDI1, SPEG, RIMS1, MTPN, NEO1, CDK17, ATP1B3, CACNA1A, VIRMA, SRGAP2, SCAF4, KBTBD11, RALBP1, LRRC7, MYO18A, HP1BP3, LRCH1, GARNL3, MFAP1, FMNL2, NNT, SETSIP, SDCBP2, MYH9, HNRNPH3, ATP6V0A2, JUN, EEIG2, COPS5, DIDO1, BCAR1, SBF2, RSF1, ENO1, LRFN2, SLC7A14, RPS6KC1, RGS3, SSH2, SHC3, KIF1A, TRARG1, ARID1A, C2CD5, BMPR2, CLTC, SLC8A3, XKR5, MVB12B, RALGAPA1, SRPK1, FAM117B, LEO1, TRAPPC10, PLXNA3, ZNF704, ALYREF, HYCC2, ZYX, KLC1, GRID2IP, AGTPBP1, PHKA2, SANBR, MAGI2, WBP2, PLEC, TTC14, EIF5, KIAA1549, PLCH2, VAC14, NDRG1, PPP1R3E, UQCRC1, ERC1, MTSS2, PURB, MAP4K3, MAP1B, C2CD2, ZNF462, PLXDC2, LTF, CACNG4, RFTN1, ARHGAP45, ATXN2, MLF2, CIT, PCIF1, RYR2, MARK2, PRP4K, ITGB2, ADAM22, C2CD2L, TUSC2, PAM, TAF15, EPS15L1, EVL, NOS1, YWHAG, ARVCF, ATG13, PARN, AMPH, HCN4, TECPR1, SRSF3, MYL6, RBM14-RBM4, PPM1H, ABI2, RASGRF1, TMEM163, MTFR1L, EIF4B, SLC25A12, IRAG2, TTBK1, RGS6, HTT, VSNL1, H1-0, BAZ2A, PSMB6, PPP3CC, VCL, SLC4A10, KIAA1217, SLC8A1, RIMS3, DYNC1H1, FAT4, HCFC1, SLC9A6, PNPLA6, FMN1, PSD, ANK1, ZNF638, CASKIN1, SACK1H, APLP1, SLC12A5, GTF2F1, GRID2, CPT1B, TACC2, PHKB, IRS1, BAG3, GJA1, UNK, CA14, CTR9, LMNB2, EXOC4, SGIP1, JAG1, GNAO1, R3HDM2, TOPORS, PAG1, IGF2BP3, TBKBP1, ISCU, MYH10, SH2B2, SYT9, SNX2, RAP1GDS1, MAPK1, ARHGEF6, IL1RAPL1, CCT2, EXOC8, IQSEC1, DLGAP1, NCBP3, TOP2B, SLC38A3, PGM1, CYLD, BCL11A, PRKCE, RPL17, GGA3, NEFL, RPRD1B, ENO2, RBM15, BRAF, UFD1, MTSS1, DNAJC11, PUM1, PI4KB, OTOF, FSD1, ADD3, ANK2, SNAP91, OSBP2, PRKG2, EPN3, PPFIA1, PRKCA, SYP, SLC1A5, LARP6, RAB11FIP5, PSMD11, ATP2B4, FGD1, PKP4, HBG1, NRBP2, FOXK2, JPT1, PDLIM4, NCBP1, SYAP1, KRI1, RAD21, LPIN1, APOA1, SLC6A11, ATP5F1C, ACLY, TMCC1, PTPRN, NDRG4, STXBP5, KAZN, GLRX3, RABGAP1L, SRP72, DIP2C, PLEKHO1, WIZ, DMTN, PDE4B, ZZZ3, PEDS1-UBE2V1, KIF2A, CHCHD3, BCL2, LSG1, PITPNM2, LUC7L3, BCAS1, PROX1, EPS15, HDAC8, TMEM74B, NAP1L4, BCLAF3, MAPK10, SUGT1, SV2A, MAVS, SAP130, GLUL, SRRM3, PPP1R9B, SLC17A8, MAP2K2, SNCB, WIPF3, GABRA6, KIAA1143, RGS9BP, EEF1A1, PCDH17, CKAP5, ERC2, RPS3, NUP155, RAI1, GLCCI1, OSBPL8, PRRC2C, SORBS1, ARFGEF1, PPP2R5A, ETFA, VPS53, MGRN1, MBP, SFPQ, PITPNM3, SAFB2, RAP1GAP, FAM114A1, CHD3, CRHR1, LARP1, EIF4G2, ADRA2A, PSPC1, PCDHB2, GPR180, CAMSAP3, LMNB1, TMSB10, CPNE4, SSH3, PTAR1, CIRBP, TRIM2, SUMO1, GPS1, DCLK2, ANKRD63, HSPA4, RGS5, HIVEP2, PARG, VDAC3, CASC3, PALM2AKAP2, SEC16A, GAPDHS, ZHX3, TFIP11, PKM, IQSEC3, EIF3G, PRKAA1, MYNN, SPEN, RBMXL2, QSER1, DENND5A, PDE4A, MARCKS, ASPSCR1, TANC2, RAB3D, STAU2, GATAD2B, TAOK1, DNAJC6, SH3PXD2A, MRTFB, MTCL3, DNM1, ANKRD13A, EIF4ENIF1, PLCB1, STXBP1, GIGYF2, RRAS2, PAK4, GRIN2A, DOCK4, THRAP3, MEX3A, NAV3, LINGO1, GAPVD1, LUC7L, SCAF8, INPP5F, FHIP2A, SMARCC1, TTN, LGALSL, DTNB, DPYSL5, SYN3, CCNYL1, BCL9, PRKAB2, SUCLG1, CDK18, TPH2, NCOA7, PCDH11Y, PRKAB1, WDR44, SETBP1, PTBP2, RYR3, RIMS2, SYT1, FRMD4B, CSTF3, METTL14, HNRNPA3, BCAS3, NRCAM, SHISA7, NPEPL1, TMEM175, ALS2, CAMSAP1, LYSMD2, DLGAP3, PIP5K1A, WDR81, EIF4G3, PDZD8, GRIN2C, SEC22B, TACC1, TBC1D3E, CCDC177, GNB5, KCND3, SPCS1, RGPD2, PCLO, PLCL2, CDKL5, ZNF362, GIGYF1, ANKRD34C, FEZ1, ABLIM2, FAM217B, SEPTIN7, DNAJC5G, NUCLEOLIN, RTN1, DNAJC5, KCND1, NAP1L1, ELF2, AHCYL1, NEDD4L, SYT2, INF2, CHORDC1, SPART, SMCR8, NIPBL, CLINT1, LRFN3, DBN1, PTMA, INA, CNP, ANKRD10, AP3B2, KIAA1549L, DNM3, TTBK2, AMER1, EPRS1, PPIF, ANK3, SNW1, TBCEL, ENAH, REPS1, CALR3, GGT7, TNNT3, RPA1, ATP5IF1, NLGN2, NFIB, MAP1S, RPTOR, RPLP0, AVEN, PCM1, SLC12A4, ELAVL4, EDC4, PELP1, BUD13, OCM, BRD3, CACNB4, NEU3, FGF13, SH3BP4, ARHGAP20, PDHA1, TPD52L3, SNX1, UNC80, PEAK1, PCDH7, TPR, EPB41L3, PHF11, PIP4P2, NPR2, MRPL24, APPL1, MAP7D2, ATP2B3, HBS1L, NUP98, SPIRE2, VGF, CSNK1G2, CAPN15, CTNNBIP1, AFAP1L2, GPM6A, SF3B1, PDS5B, KCNQ2, PACSIN1, NR3C1, USP24, PFKP, MYT1L, DST, KHDRBS1, LUZP1, PDE3A, CD82, NCOA5, LRFN5, MAST1, SETD3, STAMBP, CHRNB3, PLXNA1, RFX7, AKAP7, PRRC2B, PUM2, PPP6R3, TTC7B, GPHN, PPP1R14C, PLPPR3, ZMYND8, FAM114A2, SPHKAP, HEPACAM, PCNP, CALM1, FAM171A1, ARHGAP32, SRC, COPA, CKMT1B, YBX1, SPIRE1, TAF3, KCNB2, KIAA0513, SLC25A6, CLMP, KANK4, KIAA1191, ATP8A1, PTK2, NEFH, STAC2

Column: media-3.xlsx-Ph_corrected-Human_homolog; media-3.xlsx-Ph_age_changes-Human_homolog
Genes (882): SLC8A3, KIAA1143, BCR, ESCO1, ACAT2, DLG2, CAMSAP1, MTCL1, GRIA2, CAPZA2, HP1BP3, HSP90AB1, RABL6, PI4KA, SNAP25, SCRIB, CNTNAP1, HSP90AA1, MYH9, ADCY6, NEXN, MOGS, IGSF9B, REPS2, TTC31, CAMK2A, GPSM1, MAP3K4, ZEB2, RELCH, CTNND2, XRCC5, PPP1R1A, CDC42BPA, MAP6, EIF2S2, NEU3, ZDHHC5, PDZD8, PRRT4, DPYSL3, PAK2, GPALPP1, ABLIM2, PALM, SRSF4, CKB, NPM1, MDH1, GOLGA4, SYN1, DPYSL5, RAPH1, RPS27A, ACLY, RIMS1, SYNE1, PCDH1, SEC22B, PCNP, ZNF638, CCDC88A, DHRS11, RSF1, CACNA1B, CTNNB1, VIRMA, CIRBP, CLTC, EOMES, EPS15, HCN2, NCKIPSD, PARG, TBC1D9, IQSEC3, EPB41L2, SLC9A6, DNM3, DBNL, CDK17, USP8, CANX, RICTOR, PDE4B, APOA1, PPP3CC, SLC20A2, ATP5IF1, BRSK2, HEPACAM, SRSF11, KNG1, ASTL, RBM39, HCN4, GPRIN1, OGA, GPSM2, NCBP1, FGD1, EPS15L1, RBM17, PHKA2, SH3BP5, AHSG, FIP1L1, DCX, PTPN12, LRRC4, TMX1, MARCKS, HEATR5B, PDLIM2, DPYSL4, NCAPH, GTF2F1, GYS2, SETD1B, DLGAP3, GJA1, DPYSL2, NEDD4L, GPRIN3, EXOC8, ZHX3, TRAK1, LUC7L, SLC6A11, GJD2, WDR47, AP2A2, PELP1, PPP6R3, DOCK4, OXR1, RBM6, PATL1, EIF5, STAC2, BCKDHA, STMN2, ANK1, ADRA2A, BSN, KIAA0232, FRMD4A, AMPD2, FLOT2, CYP20A1, PIP4P2, PKM, KIAA1217, GLRX3, FARP1, CD2BP2, ATP2B3, WDR44, GPI, ZNF362, FSD1, RALGAPB, HNRNPK, GAPDHS, ROBO2, LYSMD2, SYT1, ALS2, CHGB, PPIP5K1, CCDC9, JAG1, TRARG1, SCG2, KCND3, CACNG4, TBCEL, EIF4G1, LUC7L3, SORBS2, HSPA4, GRID2, SBF1, AKAP12, PHACTR3, CTR9, DOCK6, MYCBP2, PLEKHA7, ARHGEF6, FAT4, MRPL24, XRN2, ARHGAP20, SLTM, PEA15, MAGI2, TAOK1, STAC, TMX3, TACC2, DIDO1, STX1B, SETD3, KIAA1549, ANK2, PPP1R9A, KCNA2, INSYN2A, DIXDC1, CBARP, PSMD11, DMTN, PACS2, ZNF800, SLC44A2, MAPRE2, PRKAB1, PLEC, CCDC6, VAMP1, RBM15, TSPY3, ELAVL1, NDUFA2, RAI1, SEC31B, PRICKLE2, MYT1L, DOCK3, NUP155, CIT, GAPVD1, ABCF3, EPB41L1, USP10, GIGYF2, SNAP91, MYL6, CARMIL2, FRMD4B, PCYT1A, HCFC1, CAMKK2, GABRA6, ATP2B1, XKR5, ANKRD10, ARPC1A, PHRF1, SLC9A1, SLC12A4, CTNND1, ZNF512B, KCNJ15, BCLAF3, NEK4, LRSAM1, ANK3, PPP1R9B, EIF3G, HYCC2, TPRA1, ZFHX3, C2CD5, HNRNPM, KSR2, TTC14, TOP2B, MAPT, ABI2, CAMSAP3, CPT1B, MICAL3, RASGRF1, RASGRF2, ANKRD63, SRPK1, EHBP1, CCDC92, PFKP, KCTD12, RELL2, PPP1R7, VGF, TTC7B, KCTD16, CAMKV, KCNQ2, CAMSAP2, FRY, KIF21B, CLINT1, ELFN1, SRCIN1, DMXL1, CNKSR2, FAM131A, MACROH2A1, GATAD2B, CAV1, H1-1, YJEFN3, GPHN, PCF11, HTT, NRIP2, GNB5, ERC2, NHERF1, HMGB1, SRRM3, DLG1, ATP2B2, JMY, SLC38A3, CRMP1, FAM193A, SEPTIN7, PACSIN1, WASHC2A, SUCLA2, CSPG5, PPIG, PPFIA1, KCNC2, ZRANB2, SYN3, CADPS, MAP7D1, APPL1, IRAG2, MADD, SH3KBP1, ADAM22, UNC13C, CRACDL, STAU2, ELOVL4, HBG1, NLGN2, CACNA1A, PRKAB2, NUCKS1, PSMG1, SRGAP3, SRSF5, MAP2K2, LINGO1, NSFL1C, KLC4, PPP1CC, SPIRE1, MAST4, SCAF4, TPD52L3, G6PD, NUP98, SHANK2, MBP, FAM53C, EVL, STK24, TMCC2, TFIP11, TH, NRBP1, CRYBG1, KIF5C, MYOM2, ZMYM3, PPP2R5E, DVL1, MRTFB, L1CAM, OSBPL11, KRT32, AAK1, NEFM, KCNB2, DOCK7, ARVCF, ATP1A1, MFF, ARHGEF7, ILDR2, RALBP1, SRRM1, USP24, NES, PAPOLG, VIM, ARHGAP1, UBA2, SYT12, PPP1R14C, RPLP0, HBS1L, BCL9, NPR2, SLC39A10, ATCAY, LARP4B, MSH4, ARFGEF1, ADGRL3, PALM2AKAP2, MPHOSPH8, UBR4, RTN4, SIPA1L1, ZC2HC1A, TTBK2, OCM, AHNAK2, NECTIN1, SLMAP, CCNYL1, GAD1, MAP1B, RRAS2, BLTP1, STARD13, MAP3K9, MAPK8IP3, KIFAP3, PI4KB, SPTAN1, SLC4A7, NDRG4, SLC1A5, NHSL2, GNB1, RGS9BP, PIP5K1A, ELAVL4, BRAF, SLC6A15, KDM3B, SFPQ, TJP2, SNCB, ILF3, CEP170, SIPA1L2, TNIK, DMXL2, GRID2IP, WIPF3, SRRT, MTDH, VPS13C, PLXNA4, ZNF318, PHYHIPL, ANKIB1, SYT9, SGIP1, AKAP7, CACNG2, SLC1A2, MAP4K4, WDR11, FAM117B, PNN, MTUS2, GNAO1, ATP2B4, ISCU, FGD4, PSMA5, FAM13B, ETFA, PURA, AFAP1L2, DNM1, RTN1, THRAP3, CDS2, JUN, SDHA, PSD, BCAS1, SLC24A4, EDC4, ENO2, EIF4ENIF1, CHRM2, PSMD8, SLC12A5, SUCLG1, SV2A, PLEKHA5, BAG3, ARFIP2, DOP1B, ADD3, CAMK2D, PABPC1, TMCC1, PSD2, PEAK1, MYO9A, MAP4, PURB, INPP4A, SPAG9, CASKIN1, SYNGR3, IQSEC1, SYNRG, SRGAP2, ANKRD13A, YLPM1, RALGAPA1, PKP4, FEZ1, LIMCH1, SYT6, SECISBP2, EPN1, DEK, MARCKSL1, STK39, WIZ, RIMS2, DDX3X, CDH6, PPFIA4, SLC7A14, GPR180, CNNM3, CDC42EP4, C9orf78, FMN2, RGS7BP, ARHGAP21, PRKAR2A, PLCH1, JAKMIP2, HUWE1, PURG, MYH10, PHACTR1, NCAM1, MCF2L2, FABP7, ITSN1, ANKRD34C, DGKK, PCLO, TOPORS, CAMKK1, RALGPS2, PHKB, LMTK1, CCDC136, MAP1S, PDHA1, TBC1D2B, AGAP3, LMO7, ABLIM1, CD44, CROCC2, PLEKHG1, KHDRBS1, MTSS2, SNX1, SPTBN1, SETBP1, CCSAP, PIP5K1C, BAZ2B, RPL23A, DOCK10, CDV3, EIF3J, ZC3H18, GABBR2, DAB2IP, MARK3, RABGEF1, SUGT1, REPS1, VAPB, PPM1H, TCP11L1, NDUFS1, SLK, GRIN2A, MPP2, EPRS1, INPP5J, MYO18A, SPTBN4, CPLX1, GDAP1, SCAF8, BRD3, SEC16A, PDE3A, ELF2, SYT2, ADGRB3, JPH3, PUM1, HK1, SLC12A7, SLC17A6, DCLK2, LRFN5, PDCD4, TBKBP1, TTC28, PGBD5, HSPA12A, GPM6A, IRF2BP2, SOS1, BRD8, JPT1, CTIF, FNBP4, TRIO, SRSF9, SLC8A1, SOX5, MAP6D1, EIF3A, ELFN2, LRCH1, ATP5F1B, CRHR1, VCL, HECW2, MAP1A, OTOF, ARFGAP2, CLASP1, ARHGAP44, IL1RAPL1, LSG1, ADGRB1, GARNL3, PRKCB, BNIP3L, ZNF462, ATXN2, CHKB, TSC22D3, MYO5A, CACNA1H, CYFIP2, BUD13, EIF4H, SNX2, PRKCD, MAPK1, DDA1, TALDO1, SLC24A2, RCC2, DYNC1I2, IWS1, SRSF3, EPB41, PLPP3, TTBK1, RIMBP2, TOM1L2, ZFYVE27, NLGN3, SEPTIN6, SLC6A17, KMT2D, RAB11FIP5, PRDM2, BIVM-ERCC5, CAP1, USP5, XPR1, DBN1, EML2, VAT1, SASH1, MCRS1, KAZN, TNS1, GRM5, NDEL1, APBA1, NUCLEOLIN, SH3PXD2A, CD82, SF3B1, GRID1, HADHA, EIF5B, PTPRN2, EIF4B, CXADR, RBM15B, BRD4, ATP6V1F, CAMK2B, SPEN, RFTN1, PRKCQ, PEX5L, ANKS1B, SNW1, EFHD1, EPB41L3, CDK12, GPM6B, CAPN15, SH3GL2, JUP, TTN, EAF1, RAD21, CDK14, TANC2, DLGAP1, SPHKAP, INPP5F, PRP4K, KCNB1, CNP, SERBP1, CKMT1B, CHORDC1, SLC4A10, AP3B2, PCDH7, OSBPL8, STXBP4, MTMR9, ADD2, NEFH, LBH, NCOA5, RPLP1, EPS8, JPH1, C2CD2L, SGSM1, ASAP1, FOXK2, TMEM175, CTTN, RGS3, CEP170B, ATP6V0A2, DNAJC5G, MARK2, PRKAA1, SYNJ1, PDCD5, ARFGAP1, VDAC1, PCIF1, PCDH17, GPR158, NCOR2, IGF2R, GRIN2C, RBBP6, KIAA1549L, MAPRE3, AMPH, SEPTIN2, ZC3H13, BCL2, ZFHX4, CHD4, PITPNM2, ARHGAP35, SPEG, PGRMC1, CC2D1A, HDAC5, STXBP1, DHX8, MAST1, HCN1, WDFY3, ABI1, CLASP2, RGS7, PRR36, PAK3, CARMIL1, TRA2B, MAP7D3, CSNK1G2, PTGES3, ADD1, PPP1R3D, LGALSL, PREX1, ZBTB18, RBM14-RBM4, LMNB2, KIAA0513, CCDC177, BCAR1, CHAT, KANK4, MAP7D2, KIAA1191, SIK3, PLCL2, STXBP5, DBNDD1, NBEA, ATRX, VPS13D, DST, SON, LRFN2, SCN7A, NAV1, LARP7, KCNQ3, PHF11, PUM2, APC, UBA1, PLPPR3, CDKL5, ANKRD34A, SLC16A7, PRRC2C, LEO1, PSPC1, CHCHD3, AK5, DCP1B, H3-3A, SMARCC1, INA, PAK5, ATXN1, FCHO2, UNC79, ARHGAP23, PPFIA2, HNRNPH3, ARFGEF2, TJP1, MORC2, CPNE4, NNT, SYTL5, TOMM70, CDK5R1, CDK11A, INF2, ALYREF, NR3C1, PRKAR1A, FAM171A2, VSNL1, TRIM36, CAVIN1, GFAP, DIP2C, SHISA7, LPIN2, SYN2, ARHGAP32, SLC25A6, PDS5B, MAP2, PLXNA3, CRACD, DLGAP2, COBLL1, CSTF3, DNAJC6
